Paper: PMC12546840
Gene lists read by software from the paper's tables and supplementary files (Rummagene). Names were converted to human gene symbols, whatever the organism studied; row order is not kept.

Column: main.nxml-Table_1-Gene_symbol
Genes (18): ATM, BARD1, BRCA1, BRCA2, CDKN2A, CFTR, CHEK2, EPCAM, FANCA, FANCC, FANCE, MLH1, MSH2, MSH6, PALB2, RAD51D, SPINK1, TP53
